Gene lists read by software from the paper's tables and supplementary files (Rummagene). Names were converted to human gene symbols, whatever the organism studied; row order is not kept.

Genes (5): TBXT, CD1A, CD1D, CD4, SLC25A5
Column: sensors-23-03705.nxml--Parameter
Caption: accordingly reinforced, resulting in an optimized structure. The optimal geometry parameters are shown in **Table 5**  Optimized parameters for the chosen topologyR3R4R5T2T3T4T

Paper: PMC10099043
